Paper: PMC12838737
Gene lists read by software from the paper's tables and supplementary files (Rummagene). Names were converted to human gene symbols, whatever the organism studied; row order is not kept.

Column: biomedicines-14-00251.nxml-Table_3-Protein
Genes (7): CNP, GALC, HSPA1A, MAG, MBP, MOG, PDGFRA
